Paper: PMC11286214
Gene lists read by software from the paper's tables and supplementary files (Rummagene). Names were converted to human gene symbols, whatever the organism studied; row order is not kept.

Column: IERM_20_2326626.nxml-Table_1-Target
Genes (7): CCL2 CCR2 CD40 ERBB2 HDAC9 TLR3 VEGFA
